Gene lists read by software from the paper's tables and supplementary files (Rummagene). Names were converted to human gene symbols, whatever the organism studied; row order is not kept.

Genes (50): ALDH18A1 ATP6V1A B3GALNT1 CALR CCDC80 CD47 CDH11 CDK14 CHID1 COL1A2 COL3A1 CREB1 DNAJC10 EMILIN1 ENTPD1 EPB41L2 FKBP7 FOS GMDS GOLGA2 GPC6 HACD3 IDUA INPP4A KDELR2 KDELR3 LMNA LSP1 MAGED1 MAZ MRC2 NAB1 NAP1L3 NUCB1 OLFML2B P4HB PCOLCE PLD3 PRMT6 SCRG1 SLC30A5 SLC39A6 SLC9D1 TBC1D24 TFCP2 TFDP1 THY1 TMEM119 TRAPPC1 YIPF5
Column: ADVS-9999-e78097-s001.docx-1-symbol

Genes (49): ACKR1 ADAMTS9 ADCY4 ADGRL4 AQP1 C2CD4B CCL14 CD93 CDH5 CLDN5 CLEC14A CYYR1 DIPK2B ECSCR EGFL7 EMCN ERG FAM110D FLT1 GIMAP7 HYAL2 ITGB4 JAM2 KANK3 LIFR MMRN2 MYCT1 NHERF2 NPDC1 NRN1 PALM2AKAP2 PECAM1 PLAT PLVAP PODXL PTPRB RAMP3 RASIP1 RBP7 S1PR1 SELE SHANK3 SOX18 SOX7 SPNS2 TIE1 TM4SF1 TSPAN7 VWF
Column: ADVS-9999-e78097-s001.docx-2-Endothelial_cell

Genes (49): ABI3BP ANGPTL2 C1R C1S CCDC80 CCN5 CFD CFH COL1A2 COL6A1 COL6A2 COL6A3 CRLF1 CYBRD1 DCN EFEMP1 FBLN1 FBN1 FN1 FSTL1 GPX3 GSN IGFBP6 ISLR LRP1 LTBP3 LTBP4 LUM MGP MGST1 MMP2 MRC2 MXRA8 NNMT NOVA1 PCOLCE PCOLCE2 PDGFRA PLA2G2A PLAC9 PRELP PRG4 RNASE4 S100A13 SCARA5 SDC2 SERPING1 TIMP2 TNXB
Column: ADVS-9999-e78097-s001.docx-2-Fibroblast

Genes (48): ACTA2 ACTG2 ADRA2A ARHGEF17 AVPR1A CASQ2 CDH6 CLMN CNN1 COX4I2 CRISPLD2 EDNRA EFHD1 FHL5 FRZB GJA4 GUCY1A1 GUCY1B1 HES4 IRAG1 ISYNA1 ITGA7 ITGA8 KCNAB1 LDB3 LMOD1 MAP1B MCAM MUSTN1 MYH11 MYL9 MYLK NEXN NOTCH3 PDE5A PLN PPP1R14A RCAN2 RERGL RGS5 RRAD SYNPO2 TAGLN TBX2 TINAGL1 TPM1 TPM2 WTIP
Column: ADVS-9999-e78097-s001.docx-2-Smooth_muscle_cell

Genes (46): ACAP1 ARL4C BCL11B CCL5 CD2 CD247 CD3D CD3E CD3G CD48 CD52 CD69 CD7 CD8A CD96 CORO1A CST7 CTSW CXCR4 DUSP2 GNLY GZMA GZMB GZMH GZMK GZMM HCST HOPX IL2RG IL32 IL7R KLRB1 KLRD1 KLRK1 LCK LIME1 NKG7 PRF1 PTPN7 PYHIN1 RAC2 RUNX3 SKAP1 SPOCK2 TBC1D10C XCL2
Column: ADVS-9999-e78097-s001.docx-2-T_cell

Genes (50): AIF1 BCL2A1 C1QA C1QB C1QC C5AR1 CCL3 CCL3L1 CD14 CD163 CD209 CD83 CFP CLEC10A CSF1R CTSS CXCL3 CXCL8 EMB F13A1 FCER1G FCGR2A FCGR2B FOLR2 GPR183 GPR34 HCLS1 IL1B IQGAP2 LCP2 LYVE1 LYZ MPEG1 MRC1 MS4A4A MS4A6A MS4A7 NCF4 NLRP3 P2RY14 PLEK RBM47 RGL1 RNASE6 SCN9A SIGLEC1 SLC40A1 STAB1 TNF TYROBP
Column: ADVS-9999-e78097-s001.docx-2-Macrophage

Genes (46): ACOT7 ADCYAP1 AREG BATF BIRC3 CALB2 CD69 CPA3 CTSG FCER1A GAPT GATA2 GCSAML GMPR GPR65 HDC HPGD HPGDS IL18R1 IL33R KIT KRT19 LAX1 LIF LTC4S MAOB MS4A2 PTGS1 PTGS2 RAB27B RAC2 RGS13 RHEX SAMSN1 SIGLEC6 SLC18A2 SLC45A3 SMYD3 STMN1 STX3 TMEM154 TMEM233 TNIK TPSAB1 TPSB2 VWA5A
Column: ADVS-9999-e78097-s001.docx-2-Mast_cell

Genes (46): ABCC3 ACP5 AP1B1 C1QB C1QC C2 CAPG CD84 CXADR CYBB DLEU7 ENHO FBP1 FCGR3A FFAR4 FPR3 GAL3ST4 GSDMA HAVCR2 HK3 HOXB6 IFI30 IGSF21 ITGAM ITLN1 KCNQ3 L1TD1 LAIR1 LAPTM5 LILRB4 LILRB5 LST1 LTA4H LY86 LYZ MARCO MSR1 MYO1G NCF1 S100A8 SLC11A1 SLC16A3 SLC7A7 TIMD4 TREM2 VSIG4
Column: ADVS-9999-e78097-s001.docx-2-Monocyte

Genes (41): ADAM28 AIM2 BANK1 BCAS4 BCL11A BLK CCR7 CD19 CD22 CD24 CD37 CD79A CD79B COCH CPNE5 CXCR5 FCER2 FCMR FCRL2 FCRLA GAPT GPR18 HLA-DOB LTB LY9 MS4A1 NIBAN3 P2RX5 PAX5 PLD4 POU2AF1 RALGPS2 SELL SHISA8 SP140 SPIB STAP1 TLR10 TNFRSF13B TNFRSF13C VPREB3
Column: ADVS-9999-e78097-s001.docx-2-B_cell

Genes (29): AMPD1 BRSK1 CD27 CD38 CD79A CIBAR2 DERL3 DNAAF1 DPEP1 FCRL5 HLA-DOB IL5RA JCHAIN JSRP1 MEI1 MZB1 PIM2 PNOC POU2AF1 QPCT RASSF6 SDC1 SLAMF7 SMPDL3B SPAG4 TNFRSF17 TRPV3 WNT10A ZBP1
Column: ADVS-9999-e78097-s001.docx-2-Plasma_cell

Genes (45): AP1S3 ASB2 BATF3 BCL11A BTLA C1orf54 CADM1 CLEC9A CLNK COXFA4L3 CYP2S1 DAPP1 DNASE1L3 DUSP4 FLT3 FUT7 GCSAM GPR157 HLA-DOB IDO1 IDO2 IRF8 LGALS2 MYCL PADI2 PAK3 PKP2 PPM1J PPP1R3G PPY RAB7B RUBCNL S100B SEMA7A SEPTIN3 SLAMF7 SLAMF8 SNX22 TACSTD2 TREML2 TSPAN33 UPK3A VMO1 WDFY4 XCR1
Column: ADVS-9999-e78097-s001.docx-2-Dendritic_cell

Genes (50): AKR1B1 BLVRB C1QA C1QB C1QC CD209 COLEC12 CREG1 CTSC DAB2 EGFL7 EMB F13A1 FOLR2 FUCA1 FXYD6 GAS6 GNG2 GPR34 GYPC HRH1 IGF1 IQGAP2 LGMN LYVE1 MAF MAN1A1 MCOLN1 ME1 MPEG1 MRC1 MS4A4A NRP1 P2RY14 PDGFC PEPD PLTP PMP22 RGL1 RNASE1 SCN9A SELENOP SESN1 SLC18B1 SLC40A1 SLCO2B1 STAB1 TCN2 WLS WWP1
Column: ADVS-9999-e78097-s001.docx-4-Macro_C0

Genes (42): ADAP2 ARGLU1 ARHGEF1 CCNL2 DNM1 FUS GOLGB1 HNRNPA2B1 HNRNPH1 HNRNPU HSP90AA1 INTS6 JUN LENG8 LUC7L3 MDM4 MT-ATP6 MT-CO1 MT-CO2 MT-CO3 MT-CYB MT-ND1 MT-ND2 MT-ND3 MT-ND4 MT-ND4L MT-ND5 MT-ND6 N4BP2L2 NKTR NXF1 PNISR PRG4 RNF213 RSRP1 SIGLEC1 SRSF7 STAB1 TAGLN TNFAIP2 TRA2B TTN
Column: ADVS-9999-e78097-s001.docx-4-Macro_C1

Genes (48): ADAM28 ADAM8 AREG CCR2 CD1C CD1E CIITA CKLF CLEC10A CLEC4E CLEC5A CTSH FCER1A FLT3 GAPT GPAT3 GPR183 HCST HLA-DMA HLA-DPA1 HLA-DPB1 HLA-DQA1 HLA-DQA2 HLA-DQB1 HLA-DRA HLA-DRB1 HLA-DRB5 IGFLR1 IL18R1 IL1R2 JAML LAT2 LGALS2 LIMD2 MNDA PHACTR1 PID1 PKIB PLD4 RGS2 RILPL2 RPS29 RTN1 SAP30 TAMALIN TASL TRAF1 TSPAN33
Column: ADVS-9999-e78097-s001.docx-4-Macro_C2

Genes (42): ABCC3 ABL2 ACOD1 ACOT7 ALDH2 BCL2A1 BHLHE40 CCL20 CCL3 CCL3L1 CCL4 CCL4L2 CCRL2 CXADR CXCL2 CXCL3 CYB5D1 EIF4E FBP1 FCGR3A FERMT2 GAL3ST4 GPR132 IFI27 IL1A IL1B ITLN1 KDM6B NCF1 NLRP3 OLR1 PDGFB PKP1 PLAUR RALGDS RBP4 SLC16A10 SORL1 THBD TIMD4 TNF TNFAIP3
Column: ADVS-9999-e78097-s001.docx-4-Macro_C3

Genes (50): ABCA8 AEBP1 ANGPTL5 ASPN C1S C3 CCN5 CD248 CFH COL14A1 COL1A1 COL6A1 COL6A2 COL6A3 CP DCLK1 DPT EBF1 ECM2 FBLN1 FBLN2 FBN1 GALNT15 GAS1 IGFBP6 ITM2A LAMA2 LTBP1 MFAP5 MGST1 MMP2 MXRA8 NEGR1 NID1 NOVA1 NTRK2 OLFML3 PDGFRB PDGFRL PODN PRELP PRRX1 PTGFR SFRP1 SGCE SLPI SOD3 SPOCK1 SRPX VIT
Column: ADVS-9999-e78097-s001.docx-4-Macro_C4

Genes (49): ADGRG2 AK1 APOB BTC C10orf105 CAV1 CDON CFI CLIC5 CMKLR2 COXFA4L2 CRLF1 CRTAC1 DLX3 DLX4 DNASE1L3 ECRG4 EML1 ENPP1 ERRFI1 F5 GABRA4 GFPT2 HAS1 IGFBP5 ITGB8 ITGBL1 MTUS2 NTN4 PCSK6 RERG SEMA3A SEMA3C SEMA3E SEMA5A SEMA6D SGCA SLC2A12 SLC39A14 SORBS2 SOX5 STEAP4 THBS4 TMEM100 TMEM196 TPD52L1 UAP1 VCAM1 ZNF385B
Column: ADVS-9999-e78097-s001.docx-4-Macro_C5

Genes (49): ADGRE1 ADGRE2 APOBEC3A AQP9 C19orf38 CD300LF CD48 CD52 CD79B CDA CDC42EP2 EREG FCAR FCN1 FOLR3 FPR1 FPR2 G0S2 HES4 ICAM3 ITGA4 ITGAL LILRA1 LILRA5 MCEMP1 MXD1 NRG1 P2RX1 PLAC8 PRAM1 PROK2 RETN RFLNB RIPOR2 S100A12 SCIMP SELL SERPINA1 SERPINB2 SIGLEC10 SIGLEC14 SIRPB1 SLC2A6 SPATA13 SPN STXBP2 SYTL1 TESC WARS1
Column: ADVS-9999-e78097-s001.docx-4-Macro_C6

Genes (44): ACE ALDH1A2 ASPHD1 ATP6V0D2 CA2 CADM1 CAMK2B CHI3L1 CHIT1 CYP27A1 DCSTAMP DNASE2B FABP4 FABP5 FAM20C FCMR GOLGA7B GPC4 HAMP ITGA3 LPL MATK MMP7 MMP9 MREG MYOZ1 P2RY11 PLA2G7 PRKAR1B PTCRA RAB7B RAMP1 RBP1 RNF128 SEZ6L2 SLAMF9 SPOCD1 SPP1 SYNGR1 TGM2 TM4SF19 TREM2 TREML1 USP2
Column: ADVS-9999-e78097-s001.docx-4-Macro_C7

Genes (59): AKNA ARPC1B BCL2A1 C1R C1S CD69 CFL1 CHCHD2 CLIC1 COL6A2 CXCL2 CXCL3 DCN ENO1 GAPDH IER3 IL1B ITGA4 LTBP4 MGP MT-ATP6 MT-CO1 MT-CO2 MT-CO3 MT-CYB MT-ND1 MT-ND2 MT-ND3 MT-ND4 MT-ND5 MYL6 NFKBIA OLR1 PFN1 PLAC9 PLAUR PSMA7 PTPRC PTPRE RPL10 RPL21 RPL26 RPLP1 RPS12 RPS14 RPS15A RPS23 RPS29 RPS3A RUNX3 SCARA5 SOD2 SPATA13 TIMP3 TNFAIP3 TNXB TRAF3IP3 TSPO TUBA4A
Column: ADVS-9999-e78097-s001.docx-5-gene_name

Genes (49): A2M AREG C1QA C1QB C1QC CD48 CD52 CORO1A DAB2 DNAJA1 DNAJB1 DUSP1 EGR1 EMP1 FCN1 FOLR2 FOSB FTL GAS6 GNAI2 HLA-A HLA-DMA HLA-DRB5 HSP90AA1 IER2 IL1R2 JUN JUND LDHA LILRB5 LIMD2 LSP1 LYZ MAMDC2 MS4A4A MTDH NPC2 PEPD PMP22 RHOC RILPL2 RNASE1 RPL36AL SCN9A SELENOP SERPINA1 SIGLEC1 TGFBI TIMP1
Column: ADVS-9999-e78097-s001.docx-5-gene_name_1

Paper: PMC13626028
